Gene lists read by software from the paper's tables and supplementary files (Rummagene). Names were converted to human gene symbols, whatever the organism studied; row order is not kept.

Genes (61): ADAM28, ADCY1, ARRDC3, ASAP3, CDC14B, CEND1, CNOT9, CNR1, DIXDC1, DNAJB4, DNAJC6, EIF5A2, ELK3, ENPP1, F2RL1, FURIN, H1-10, H4C16, IPMK, ITGAV, KANSL1L, KISS1R, LCORL, LIN7C, LINGO3, LRP11, LTB4R2, MCM8, MIDN, MKRN3, MTUS1, MTX3, MUC20, NPIPB12, NPIPB5, OAF, OSTM1, PAQR3, PCDHGB4, PDE4D, PERP, PPDPF, RAD52, RAI14, RCN3, SDC2, SLC16A11, SLC16A14, SLC2A9, SLFN12L, SNED1, SPX, TBXAS1, TEX9, TMEM200A, TP53INP1, TRERF1, TRUB1, TWF1, UCHL1, ZNF594
Column: jci-132-156254-s124.xlsx-Fig1_MS_Bcells-MS_UP_vs_HD; jci-132-156254-s124.xlsx-Fig1_MS_Bcells-Unnamed_1
Caption: Supplemental table 3

Genes (84): ABCA6, ACCS, ACTN1, AKAP12, ALDH2, ARHGEF5, ARL4C, ATP8B1, BCL2L10, BEND5, C11orf21, C12orf75, CACNA1D, CACNA1E, CCDC28B, CCL17, CCL5, CD1A, CD1C, CD72, CENPS-CORT, CKB, COL9A2, CPNE1, CSF1, CYB5R2, DBNDD2, DHRS3, DRC10, DUSP15, ERICH3, ESAM, ETHE1, EXOC3, FAM81A, FCRL5, GPR68, H2AC12, HPD, HYAL3, IDH2, IFI44, IPCEF1, IVD, KCNS3, KHDRBS2, KMO, LAIR1, LILRB4, LOC102724159, LTA, MAP3K7CL, MELTF, MPP1, MYO1E, MYO7B, NCF2, PARVG, PIP5K1B, PLAAT3, PLD4, PLTP, PTGES3L, RAB13, RASSF4, RCBTB2, SCD, SIT1, SLC4A8, SPATA20, SPN, STMN1, SUSD1, SYTL4, TCL1A, TFCP2L1, TIGIT, TMCC3, TNFSF11, TP53I11, TP53I3, WNT10A, ZNF20, ZNF804A
Column: jci-132-156254-s124.xlsx-Fig1_MS_Bcells-MS_DOWN_vsHD
Caption: Supplemental table 3

Genes (82): ABCA6, ACCS, ACTN1, AKAP12, ALDH2, ARHGEF5, ARL4C, ATP8B1, BCL2L10, BEND5, C11orf21, C12orf75, CACNA1D, CACNA1E, CCDC28B, CCL17, CCL5, CD1A, CD1C, CD72, CENPS-CORT, CKB, COL9A2, CPNE1, CSF1, CYB5R2, DBNDD2, DHRS3, DRC10, DUSP15, ERICH3, ESAM, ETHE1, EXOC3, FAM81A, FCRL5, GPR68, H2AC12, HPD, HYAL3, IDH2, IFI44, IPCEF1, IVD, KCNS3, KHDRBS2, KMO, LAIR1, LILRB4, LTA, MAP3K7CL, MELTF, MPP1, MYO1E, MYO7B, NCF2, PARVG, PIP5K1B, PLAAT3, PLD4, PLTP, PTGES3L, RAB13, RASSF4, RCBTB2, SCD, SLC4A8, SPATA20, SPN, STMN1, SUSD1, SYTL4, TCL1A, TFCP2L1, TIGIT, TMCC3, TNFSF11, TP53I11, TP53I3, WNT10A, ZNF20, ZNF804A
Column: jci-132-156254-s124.xlsx-Fig1_MS_Bcells-Unnamed_3
Caption: Supplemental table 3

Genes (100): ABHD6, ACY1, AHR, ARMC9, ASB2, ATF3, BCL2L10, BEND5, BSPRY, CAMK4, CAV1, CCDC50, CCL22, CD226, CDH1, CDIP1, CFLAR, CKAP2L, CKB, COLGALT2, CREM, CTSC, CXCL8, CXCL9, CYB5R2, DAAM1, DGKG, DIS3L2, DNASE1L3, DOK1, DUSP2, EPB41L5, EXOC3, FAIM, FAM81A, FCRL4, FGL2, FKBP5, FNBP1L, FYN, GALNT12, GLUL, GNL3L, GPR34, GZMH, HDAC9, HENMT1, IER3, IL1A, IPCEF1, IRF5, IVNS1ABP, KIF26B, KIF4A, LPIN2, MAPKAP1, MCOLN2, MSRB1, MYL9, MYO1E, NEFH, NSF, PACSIN3, PBX3, PIP5K1A, PITPNC1, PLAGL1, PLBD1, PODXL, PON2, POT1, PTEN, RAPGEFL1, RASA4, RGL1, RPS6KC1, S1PR1, SAMSN1, SCCPDH, SERPIND1, SLA2, SLC2A13, SLC37A2, ST7, STAC3, STEAP1, TCF4, TFEC, TIGIT, TJP2, TLCD1, TNFSF4, TOM1, TOX2, TRAF4, TRIM9, WNT11, WNT16, XKRX, ZMYND12
Column: jci-132-156254-s124.xlsx-Fig2_TIGIT_B-TIGIT_B_cells_UP_vs_IL10_B_cells
Caption: Supplemental table 3

Genes (101): ABHD6, ACY1, AHR, ARMC9, ASB2, ATF3, BCL2L10, BEND5, BSPRY, CAMK4, CAV1, CCDC50, CCL22, CD226, CDH1, CDIP1, CFLAR, CHN2, CKAP2L, CKB, COLGALT2, CREM, CTSC, CXCL8, CXCL9, CYB5R2, DAAM1, DGKG, DIS3L2, DNASE1L3, DOK1, DUSP2, EPB41L5, EXOC3, FAIM, FAM81A, FCRL4, FGL2, FKBP5, FNBP1L, FYN, GALNT12, GLUL, GNL3L, GPR34, GZMH, HDAC9, HENMT1, IER3, IL1A, IPCEF1, IRF5, IVNS1ABP, KIF26B, KIF4A, LPIN2, MAPKAP1, MCOLN2, MSRB1, MYL9, MYO1E, NEFH, NSF, PACSIN3, PBX3, PIP5K1A, PITPNC1, PLAGL1, PLBD1, PODXL, PON2, POT1, PTEN, RAPGEFL1, RASA4, RGL1, RPS6KC1, S1PR1, SAMSN1, SCCPDH, SERPIND1, SLA2, SLC2A13, SLC37A2, ST7, STAC3, STEAP1, TCF4, TFEC, TIGIT, TJP2, TLCD1, TNFSF4, TOM1, TOX2, TRAF4, TRIM9, WNT11, WNT16, XKRX, ZMYND12
Column: jci-132-156254-s124.xlsx-Fig2_TIGIT_B-Unnamed_1
Caption: Supplemental table 3

Genes (166): ACKR3, ACSS1, ADA, ADAM28, ADD2, AKAP19, ALDH2, ANXA3, AQP3, ARHGAP42, ARL4D, ARRDC4, ATP8A1, ATXN1L, BHLHA15, BMP6, BTLA, C1orf115, CAMK1, CCDC9, CCR6, CCRL2, CD6, CD79B, CDC14B, CHST12, CHST2, CLEC2D, CLMB, CLPTM1L, CPNE5, CTNND1, CXCR3, CYTH4, DDAH2, DNAJB11, DUSP6, DUSP7, EAF2, EML5, ENG, EYA2, FAM3C, FAM53B, FCER2, FGD4, FOXO1, G0S2, GABARAPL1, GAS6, GBP4, GCSAM, GJB2, GLRX, GNG7, GOLM2, GRK5, GRK6, GYPC, H1-10, HABP4, HDAC7, HEG1, HLA-DPB1, HOPX, HSP90B1, HTR3A, ICAM2, IER2, IFRD1, IGLL5, IL10, IL6ST, INSR, ITGB2, ITPKB, JCHAIN, KBTBD11, KLF2, KLK1, L3MBTL4, LAPTM4B, LAPTM5, LCP2, LDLRAP1, LDOC1, LGMN, LIME1, LMAN1, LRATD2, LY9, LYST, MAGI3, MAP4K2, MARK1, MYADM, MYSM1, NCF4, NET1, NOL4L, NT5E, OSBPL1A, PALLD, PCDH9, PDE4D, PDXK, PECAM1, PERP, PIMREG, PLAC8, PLPP2, PPFIBP1, PTAFR, QPCT, RAB37, RALGDS, RHOQ, RTKN, SCARF1, SCIMP, SCPEP1, SEL1L3, SGK1, SGK3, SH2D3A, SLAMF1, SLC12A7, SLC2A3, SLC37A1, SMAGP, SNX29, SOX4, SPART, SPSB1, SSH2, ST3GAL1, SYBU, TANC2, TBXAS1, TENT5C, TEX264, TLE4, TMED5, TMED9, TMEM200A, TNIK, TOB2, TOR4A, TOX, TP53INP1, TPST2, TPTEP2-CSNK1E, TRIB2, TSC22D3, TSHZ2, TSPAN13, TSPYL5, TUBB3, TXNIP, UBE2QL1, UCHL1, VCAN, VPREB3, ZDHHC14, ZKSCAN8, ZNRF1
Column: jci-132-156254-s124.xlsx-Fig2_TIGIT_B-TIGIT_B_cells_DOWN_vs_IL10_B_cells; jci-132-156254-s124.xlsx-Fig2_TIGIT_B-Unnamed_3
Caption: Supplemental table 3

Genes (178): ABHD6, ACP6, ADTRP, AGRN, AJUBA, AK4, ARMC9, ASB2, ATF3, B3GALNT1, BAIAP2, BCL2L10, BSPRY, BUB3, C18orf54, C1orf216, CAV1, CCDC50, CCDC51, CCDC68, CCL22, CD109, CD151, CD226, CDH1, CDH23, CDIP1, CDK2AP1, CDK5R1, CFLAR, CHKA, CKB, COLGALT2, CPOX, CPVL, CREM, CTSC, CXCL10, CXCL13, CXCL9, CYB5R2, CYP1A1, DHRS13, DNASE1L3, DOCK7, DOK1, DPH5, DSE, DTX1, DUSP15, DUSP2, DUSP4, EME1, EPB41L5, FABP5, FAIM, FAM81A, FCRL4, FIGNL1, FIRRM, FNBP1L, FUT8, FYN, GALNT12, GFI1, GLUL, GPR15, GPR157, GRAMD1B, GRSF1, GZMB, GZMH, HDAC9, HDIP1, HENMT1, HIC1, HNRNPLL, ID1, ID2, IER3, IL2RA, ILRUN, IPCEF1, IRF5, ITGB3, ITPK1, IVNS1ABP, KIF26B, LGALSL, LILRB4, LMCD1, LMNA, LOXL3, MAPKAP1, MCOLN2, MICAL2, MRNIP, MSRB1, MYL9, NAMPT, NBPF3, NLE1, NOS3, NSF, NT5M, NUDT17, OXSR1, PACSIN3, PAPSS2, PBX3, PDCD1, PIP5K1B, PITPNC1, PLAGL1, PLBD1, PNMA1, PRSS21, PSMB5, PSTPIP2, PTEN, PTGES3L-AARSD1, QPRT, RAMP1, RARS1, RASA4, RASA4B, RGL1, RGS10, RHEX, RILPL2, RITA1, RUNX2, S1PR1, SAMSN1, SCCPDH, SERPINB9, SERPIND1, SIAH2, SIGLEC6, SLA2, SLC25A13, SLC2A13, SLC37A2, SLC43A3, SMS, ST7, STEAP1, TANGO6, TARS3, TBCCD1, TCF4, TFEC, TGM5, THEM4, TIGIT, TJP2, TLCD1, TLCD3A, TMEM42, TMEM71, TNF, TOM1, TOX2, TPRG1, TRAF4, TRIM9, UBASH3B, UCK2, UTS2B, WDCP, WDR12, WDR31, WNT11, ZBED2, ZNF157, ZNF239, ZNF606, ZNF804A
Column: jci-132-156254-s124.xlsx-Fig2_TIGIT_B-TIGIT_B_cells_UP_vs_DN_cells
Caption: Supplemental table 3

Genes (180): ABHD6, ACP6, ADTRP, AGRN, AJUBA, AK4, ARMC9, ASB2, ATF3, B3GALNT1, BAIAP2, BCL2L10, BSPRY, BUB3, C18orf54, C1orf216, CAV1, CCDC50, CCDC51, CCDC68, CCL22, CD109, CD151, CD226, CDH1, CDH23, CDIP1, CDK2AP1, CDK5R1, CFLAR, CHKA, CHN2, CKB, COLGALT2, CPOX, CPVL, CREM, CTSC, CXCL10, CXCL13, CXCL9, CYB5R2, CYP1A1, DHRS13, DNASE1L3, DOCK7, DOK1, DPH5, DSE, DTX1, DUSP15, DUSP2, DUSP4, EME1, EPB41L5, FABP5, FAIM, FAM81A, FCRL4, FIGNL1, FIRRM, FNBP1L, FUT8, FYN, GALNT12, GFI1, GLUL, GPR15, GPR157, GRAMD1B, GRSF1, GZMB, GZMH, HDAC9, HDIP1, HENMT1, HIC1, HNRNPLL, ID1, ID2, IER3, IL2RA, ILRUN, IPCEF1, IRF5, ITGB3, ITPK1, IVNS1ABP, KIF26B, LGALSL, LILRB4, LMCD1, LMNA, LOXL3, MAPKAP1, MCOLN2, MEF2B, MICAL2, MRNIP, MSRB1, MYL9, NAMPT, NBPF3, NLE1, NOS3, NSF, NT5M, NUDT17, OXSR1, PACSIN3, PAPSS2, PBX3, PDCD1, PIP5K1B, PITPNC1, PLAGL1, PLBD1, PNMA1, PRSS21, PSMB5, PSTPIP2, PTEN, PTGES3L-AARSD1, QPRT, RAMP1, RARS1, RASA4, RASA4B, RGL1, RGS10, RHEX, RILPL2, RITA1, RUNX2, S1PR1, SAMSN1, SCCPDH, SERPINB9, SERPIND1, SIAH2, SIGLEC6, SLA2, SLC25A13, SLC2A13, SLC37A2, SLC43A3, SMS, ST7, STEAP1, TANGO6, TARS3, TBCCD1, TCF4, TFEC, TGM5, THEM4, TIGIT, TJP2, TLCD1, TLCD3A, TMEM42, TMEM71, TNF, TOM1, TOX2, TPRG1, TRAF4, TRIM9, UBASH3B, UCK2, UTS2B, WDCP, WDR12, WDR31, WNT11, ZBED2, ZNF157, ZNF239, ZNF606, ZNF804A
Column: jci-132-156254-s124.xlsx-Fig2_TIGIT_B-Unnamed_6
Caption: Supplemental table 3

Genes (430): ABCA1, ABCB4, ACKR3, ACSS1, ADA, ADA2, ADAM28, ADARB1, ADD1, ADD2, ADD3, AIF1, AK8, AKAP19, ALDH2, ANXA3, APOL6, AQP3, ARHGAP42, ARRDC3, ARRDC4, ARSD, ASAP1, ATP10D, ATP8A1, B3GALT4, BHLHA15, BHLHE41, BMP2K, BMP6, BOD1L1, BTG1, BTG2, BTLA, BTN1A1, BTN3A1, BTNL9, C11orf21, C16orf54, C1orf115, C1orf162, CA5B, CACNB1, CALHM2, CAMK1, CBX4, CCDC163, CCNYL1, CCR2, CCR4, CCR6, CD200, CD247, CD27, CD276, CD300A, CD37, CD38, CD52, CD6, CD69, CD74, CD79B, CD83, CD99, CDC14B, CDKL5, CDKN1B, CHD3, CHST12, CHST2, CLEC2D, CLIC4, CLMB, CNKSR1, CNOT12, CPNE5, CR1, CREBRF, CRELD2, CSGALNACT1, CSGALNACT2, CTDSP2, CTNND1, CTSO, CTSS, CXCR3, CYB5R3, CYBA, CYRIA, CYTH4, DDAH2, DENND3, DGKD, DHRS9, DMTF1, DNAJB9, DNMBP, DOK4, DOP1B, DPEP2, DSTYK, DUSP10, DUSP6, DUSP7, EAF2, EIF2AK3, ELK3, EML5, ENC1, ENG, EPB41L2, EPB41L4A, EPSTI1, EVI2B, EYA2, FAM3C, FAM53B, FBLN2, FBXO32, FCER2, FGD6, FGR, FLNA, FLNB, FNDC3B, FOS, FOXJ2, FOXO1, FRY, FRZB, GADD45B, GALNT10, GAPT, GARRE1, GAS6, GBP4, GCSAM, GJA4, GLCCI1, GLRX, GNA15, GNG7, GOLGA3, GOLGB1, GOLM2, GPR18, GPR63, GRAMD1C, GRK5, GRK6, GSN, GYPC, H1-10, H2AC6, H4C14, HBP1, HDAC5, HDAC7, HEG1, HID1, HLA-DOA, HLA-DOB, HLA-DPB1, HLA-DRA, HOPX, HPSE, HSPA13, HSPB1, HTR3A, HVCN1, ICAM2, ICE1, IER2, IFIT2, IFIT3, IGF1R, IGLL5, IL13RA1, IL15, IL2RG, IL6R, INKA1, INSR, IRF1, IRF7, ITGAM, ITGAX, ITGB2, ITPKB, ITPRIP, JMJD1C, KCNA3, KCNIP2, KCNMA1, KDELR3, KDM7A, KIAA0930, KLF12, KLF2, KLF7, KLK1, L1CAM, LAIR1, LAPTM4B, LAPTM5, LARGE1, LBH, LCP2, LDLR, LDLRAP1, LDOC1, LENG1, LGALS9, LGMN, LIME1, LITAF, LMAN1, LMO2, LOC102723996, LOC728743, LRG1, LRRK1, LTB, LUZP1, LY9, LYL1, LYST, MACROD2, MAGI3, MAGT1, MAN1A2, MAN2A1, MAP2, MARCHF1, MARCKSL1, MARK1, MCL1, MEI1, MGAT4A, MIDN, MLKL, MMP17, MPRIP, MS4A7, MTARC2, MTDH, MX1, MXD4, MYADM, N4BP2L1, NCALD, NCF4, NDRG1, NET1, NF1, NHERF1, NOD2, NOL4L, NOP53, NR1D2, NT5E, NTNG1, NUAK2, NUDT12, NUGGC, PACS1, PAG1, PARP12, PARP14, PBXIP1, PCDHGA12, PCDHGC3, PDE4D, PDXK, PGAP3, PIK3C2B, PIMREG, PLAC8, PLPP2, PLPP5, PLXNB2, PNRC1, POGLUT2, PPARA, PPDPF, PRAF2, PRKD2, PSAP, PTAFR, PTGS1, PYCARD, QPCT, RAB37, RADX, RASGRP2, RETREG1, RGCC, RGS13, RHOQ, RIPOR2, RNF213, ROBO1, RRAS, SAMD9L, SATB1, SCARF1, SCIMP, SCML1, SCML4, SCPEP1, SDR16C5, SEC24D, SEL1L3, SELENOM, SELENOS, SELL, SELPLG, SEMA4B, SEPTIN10, SERTAD3, SESTD1, SGK1, SGK3, SH2D3A, SIGIRR, SLAMF1, SLC12A6, SLC12A7, SLC16A3, SLC25A23, SLC25A42, SLC2A3, SLC39A7, SLC44A1, SLC6A16, SLCO3A1, SLCO5A1, SMAGP, SNN, SNTA1, SNX29, SOCS1, SORL1, SPART, SPATA2L, SPSB1, SRSF5, SSBP2, SSBP3, SSH2, SSPN, ST3GAL1, STAG3, SUN2, SYNE1, SYT1, SYTL1, TAPT1, TAX1BP3, TBL1X, TBXAS1, TCP11L2, TECPR1, TENT5C, TET1, TEX264, TEX9, TIAM2, TLE4, TLE5, TMC6, TMC8, TMED9, TMEM200A, TMEM229B, TMT1A, TNFRSF17, TNFSF11, TNIK, TOB2, TOR4A, TOX, TP53INP1, TPST2, TRAM1, TRAM2, TRANK1, TRAPPC5, TREML2, TRIB2, TRIM7, TSC22D3, TSHR, TSHZ2, TSPO, TUSC1, TVP23C-CDRT4, TXNDC5, TXNIP, UBE2J1, UBE2QL1, UBL3, UCHL1, VCAN, VCPKMT, VPREB3, WIPF1, XBP1, YPEL3, YPEL5, YTHDC1, ZBP1, ZBTB38, ZDBF2, ZDHHC14, ZFAT, ZFP3, ZFP36, ZFP36L1, ZNF229, ZNF416, ZNF436, ZNF493, ZNF649, ZNF711, ZNF791, ZNF831, ZP3, ZXDA
Column: jci-132-156254-s124.xlsx-Fig2_TIGIT_B-TIGIT_B_cells_DOWN_vsHD
Caption: Supplemental table 3

Genes (434): ABCA1, ABCB4, ACKR3, ACSS1, ADA, ADA2, ADAM28, ADARB1, ADD1, ADD2, ADD3, AIF1, AK8, AKAP19, ALDH2, ANXA3, APOL6, AQP3, ARHGAP42, ARRDC3, ARRDC4, ARSD, ASAP1, ATP10D, ATP8A1, B3GALT4, BHLHA15, BHLHE41, BMP2K, BMP6, BOD1L1, BTG1, BTG2, BTLA, BTN1A1, BTN3A1, BTNL9, C11orf21, C16orf54, C1orf115, C1orf162, CA5B, CACNB1, CALHM2, CAMK1, CBX4, CCDC163, CCNYL1, CCR2, CCR4, CCR6, CD200, CD247, CD27, CD276, CD300A, CD37, CD38, CD52, CD6, CD69, CD74, CD79B, CD83, CD99, CDC14B, CDKL5, CDKN1B, CHD3, CHST12, CHST2, CLEC2D, CLIC4, CLMB, CNKSR1, CNOT12, CPNE5, CR1, CREBRF, CRELD2, CSGALNACT1, CSGALNACT2, CTDSP2, CTNND1, CTSO, CTSS, CXCR3, CYB5R3, CYBA, CYRIA, CYTH4, DDAH2, DENND3, DGKD, DHRS9, DMTF1, DNAJB9, DNMBP, DOK4, DOP1B, DPEP2, DSTYK, DUSP10, DUSP6, DUSP7, EAF2, EIF2AK3, ELK3, EML5, ENC1, ENG, EPB41L2, EPB41L4A, EPSTI1, EVI2B, EYA2, FAM3C, FAM53B, FBLN2, FBXO32, FCER2, FGD6, FGR, FLNA, FLNB, FNDC3B, FOS, FOXJ2, FOXO1, FRY, FRZB, GADD45B, GALNT10, GAPT, GARRE1, GAS6, GBP4, GCSAM, GJA4, GLCCI1, GLRX, GNA15, GNG7, GOLGA3, GOLGB1, GOLM2, GPR18, GPR63, GRAMD1C, GRK5, GRK6, GSN, GYPC, H1-10, H2AC6, H4C14, HBP1, HDAC5, HDAC7, HEG1, HID1, HLA-DOA, HLA-DOB, HLA-DPB1, HLA-DRA, HOPX, HPSE, HSPA13, HSPB1, HTR3A, HVCN1, ICAM2, ICE1, IER2, IFIT2, IFIT3, IGF1R, IGLL5, IL13RA1, IL15, IL2RG, IL6R, INKA1, INSR, IRF1, IRF7, ITGAM, ITGAX, ITGB2, ITPKB, ITPRIP, JMJD1C, KCNA3, KCNIP2, KCNMA1, KDELR3, KDM7A, KIAA0930, KLF12, KLF2, KLF7, KLK1, L1CAM, LAIR1, LAPTM4B, LAPTM5, LARGE1, LBH, LCP2, LDLR, LDLRAP1, LDOC1, LENG1, LGALS9, LGMN, LIME1, LITAF, LMAN1, LMO2, LRG1, LRRK1, LTB, LUZP1, LY9, LYL1, LYST, MACROD2, MAGI3, MAGT1, MAN1A2, MAN2A1, MAP2, MARCHF1, MARCKSL1, MARK1, MCL1, MEI1, MGAT4A, MIDN, MLKL, MMP17, MPRIP, MS4A7, MT-ATP6, MT-ATP8, MT-CYB, MT-ND4, MT-ND5, MT-ND6, MTARC2, MTDH, MX1, MXD4, MYADM, N4BP2L1, NCALD, NCF4, NDRG1, NET1, NF1, NHERF1, NOD2, NOL4L, NOP53, NR1D2, NT5E, NTNG1, NUAK2, NUDT12, NUGGC, PACS1, PAG1, PARP12, PARP14, PBXIP1, PCDHGA12, PCDHGC3, PDE4D, PDXK, PGAP3, PIK3C2B, PIMREG, PLAC8, PLPP2, PLPP5, PLXNB2, PNRC1, POGLUT2, PPARA, PPDPF, PRAF2, PRKD2, PSAP, PTAFR, PTGS1, PYCARD, QPCT, RAB37, RADX, RASGRP2, RETREG1, RGCC, RGS13, RHOQ, RIPOR2, RNF213, ROBO1, RRAS, SAMD9L, SATB1, SCARF1, SCIMP, SCML1, SCML4, SCPEP1, SDR16C5, SEC24D, SEL1L3, SELENOM, SELENOS, SELL, SELPLG, SEMA4B, SEPTIN10, SERTAD3, SESTD1, SGK1, SGK3, SH2D3A, SIGIRR, SLAMF1, SLC12A6, SLC12A7, SLC16A3, SLC25A23, SLC25A42, SLC2A3, SLC39A7, SLC44A1, SLC6A16, SLCO3A1, SLCO5A1, SMAGP, SNN, SNTA1, SNX29, SOCS1, SORL1, SPART, SPATA2L, SPSB1, SRSF5, SSBP2, SSBP3, SSH2, SSPN, ST3GAL1, STAG3, SUN2, SYNE1, SYT1, SYTL1, TAPT1, TAX1BP3, TBL1X, TBXAS1, TCP11L2, TECPR1, TENT5C, TET1, TEX264, TEX9, TIAM2, TLE4, TLE5, TMC6, TMC8, TMED9, TMEM200A, TMEM229B, TMT1A, TNFRSF17, TNFSF11, TNIK, TOB2, TOR4A, TOX, TP53INP1, TPST2, TRAM1, TRAM2, TRANK1, TRAPPC5, TREML2, TRIB2, TRIM7, TSC22D3, TSHR, TSHZ2, TSPO, TUSC1, TVP23C-CDRT4, TXNDC5, TXNIP, UBE2J1, UBE2QL1, UBL3, UCHL1, VCAN, VCPKMT, VPREB3, WIPF1, XBP1, YPEL3, YPEL5, YTHDC1, ZBP1, ZBTB38, ZDBF2, ZDHHC14, ZFAT, ZFP3, ZFP36, ZFP36L1, ZNF229, ZNF416, ZNF436, ZNF493, ZNF649, ZNF711, ZNF791, ZNF831, ZP3, ZXDA
Column: jci-132-156254-s124.xlsx-Fig2_TIGIT_B-Unnamed_8
Caption: Supplemental table 3

Genes (394): A4GALT, ABLIM2, ADA, ADAR, ADTRP, AFF3, AHR, AICDA, AIG1, ALAD, ANKRD39, ANTXR2, AP1B1, APBB1IP, ARHGEF17, ARID3B, ARID5A, ARID5B, ATP1B2, ATP2B1, ATP6V0A2, ATP8A1, AUH, BATF, BATF3, BCL2L1, BCL6, BCL7A, BLOC1S6, BMAL2, BPGM, BPNT1, C12orf76, CACNA1D, CAMK1D, CARD9, CASK, CCDC126, CCDC88B, CCL17, CCL22, CCNG2, CCR2, CCR4, CCR7, CD200R1, CD247, CD59, CD69, CD79B, CD80, CEBPB, CENPV, CEP68, CFAP57, CFLAR, CHDH, CHSY1, CIITA, CISH, CLDND1, CLEC4A, CLEC4G, CLEC4M, CLIC2, CLIC6, CLIP2, CMTM6, CNR2, COPA, COQ8A, CPEB2, CRB2, CSF2, CTNNAL1, CYB5R3, CYP1A1, CYP1B1, CYP26A1, CYSLTR1, CYTIP, DAPK1, DENND3, DENND5A, DIPK1A, DNAH8, DNAJB6, DOCK10, DOK1, DPF1, DUSP6, EEIG2, EEPD1, EFHC1, EHF, ELL2, ELL3, EMX1, ENPP1, ENPP3, EPHB1, EPHB3, ERCC6L2, ERO1B, ESPL1, ESPNL, EVI2A, EVI2B, FAM124A, FAS, FCER2, FERRY3, FKBP15, FLT1, FOXO3, FOXO3B, FURIN, FUT7, GAS6, GAS7, GBF1, GCNT2, GCSAM, GFI1, GGT1, GJB2, GLDC, GLRX, GLS, GLT1D1, GLUL, GNA12, GNG2, GNG8, GPR15, GPR183, GRAMD1B, GRK6, H4C12, HAAO, HCST, HIPK2, HIVEP3, HLX, HOMER2, HS3ST1, HSBP1L1, HSH2D, ICAM1, IGSF3, IL13RA1, IL17RB, IL2RB, IL4R, IL5RA, IL6, ILRUN, ISG20, ITGAL, ITPRIPL2, JADE3, JAKMIP1, JAML, JCHAIN, JUN, KCNJ11, KCNMA1, KDM4C, KIAA1549L, KIF13B, KLF13, KLHL13, KMO, KYNU, LARP4B, LCP1, LCP2, LILRB1, LIMA1, LIMS2, LMO2, LOXL3, LPXN, LRCH3, LRRC32, LRRK1, LY75, LYRM4, MACROD2, MAK, MAL, MAOA, MAP2K1, MAP3K14, MAP3K20, MAPKAPK3, MCL1, MEF2A, MEF2C, MFAP5, MFHAS1, MGAT1, MISFA, MKNK1, MLKL, MMD, MOB3C, MPZL2, MRC2, MSC, MTMR10, MYCL, MYH9, MYLIP, MYO7B, NCALD, NECAP2, NEIL1, NET1, NFIL3, NICN1, NLRP11, NLRP4, NT5DC4, NTRK2, OAS1, OCEL1, P2RY11, PAK3, PAOX, PARM1, PASK, PBX3, PDCD1LG2, PDE4D, PDE7A, PIK3CD, PIK3R5, PLAG1, PLD6, PLXNC1, PM20D1, POC1B-GALNT4, POU2AF1, PPP1R14A, PPP1R16B, PRPF40B, PRR5L, PRR7, PTGIR, PTP4A3, QSOX1, RAB11FIP4, RAB19, RAB29, RAB33A, RAB35, RALB, RAP1A, RASA3, RBM47, RFX5, RGS1, RGS14, RGS20, RGS3, RGS9, RHOF, RIMKLB, RNF125, RNF144A, RNF19A, RNF19B, RPS6KA2, RRAGD, RTTN, RUNX1, S1PR2, SAMSN1, SCARB1, SCN4A, SDC4, SEC11C, SEC14L1, SEL1L, SEL1L3, SELENOT, SEMA4C, SETBP1, SFMBT2, SGSH, SH2B2, SH3GL1, SIGLEC10, SIPA1L1, SIRPA, SLA, SLAMF1, SLAMF6, SLC16A4, SLC1A1, SLC20A1, SLC26A9, SLC2A3, SLC30A4, SLC37A3, SLC39A8, SLC41A1, SLC46A3, SLC47A1, SLC4A5, SLC9A7, SLFN12L, SMARCA2, SMKR1, SNTB1, SNX11, SNX22, SNX29, SNX8, SOBP, SOCS1, SOCS3, SPINT2, SREBF1, ST3GAL1, ST3GAL5, ST8SIA4, STAMBPL1, STK35, STK38L, SUOX, SYNGR1, SYPL1, SYS1, SYT11, SYT17, SZRD1, TAGLN2, TARS2, TBC1D8, TCTA, TERF2, TESC, TFPI2, TIAM2, TICAM2, TLR4, TMED8, TMEM181, TMEM200A, TMEM217, TMEM273, TMOD1, TNFRSF11A, TNFRSF14, TNFSF11, TNIK, TOM1, TOX2, TPRG1, TRAM2, TRAPPC5, TREML2, TRIB1, TRIM16, TRPV3, TSPAN33, TSPYL5, TTC39C, TTPAL, UBE2J1, UBL3, USP46, VAMP5, VAT1L, VCL, VDR, WDFY4, WHAMM, WSB2, XBP1, YPEL3, ZBTB38, ZBTB8A, ZC3H12D, ZDHHC14, ZNF267, ZNF281, ZNF286A, ZNF443, ZNF532, ZNF799, ZNF835
Column: jci-132-156254-s124.xlsx-Fig3_CD40L_stimulation-CD40L_stimulation_UP_vs_CD40L_IL-4_stimulation
Caption: Supplemental table 3

Genes (397): A4GALT, ABLIM2, ADA, ADAR, ADTRP, AFF3, AHR, AICDA, AIG1, ALAD, ANKRD39, ANTXR2, AP1B1, APBB1IP, ARHGEF17, ARID3B, ARID5A, ARID5B, ATP1B2, ATP2B1, ATP6V0A2, ATP8A1, AUH, BATF, BATF3, BCL2L1, BCL6, BCL7A, BLOC1S6, BMAL2, BORCS8-MEF2B, BPGM, BPNT1, C12orf76, CACNA1D, CAMK1D, CARD9, CASK, CCDC126, CCDC88B, CCL17, CCL22, CCNG2, CCR2, CCR4, CCR7, CD200R1, CD247, CD59, CD69, CD79B, CD80, CEBPB, CENPV, CEP68, CFAP57, CFLAR, CHDH, CHSY1, CIITA, CISH, CLDND1, CLEC4A, CLEC4G, CLEC4M, CLIC2, CLIC6, CLIP2, CMTM6, CNR2, COPA, COQ8A, CPEB2, CRB2, CSF2, CTNNAL1, CYB5R3, CYP1A1, CYP1B1, CYP26A1, CYSLTR1, CYTIP, DAPK1, DENND3, DENND5A, DIPK1A, DNAH8, DNAJB6, DOCK10, DOK1, DPF1, DUSP6, EEIG2, EEPD1, EFHC1, EHF, ELL2, ELL3, EMX1, ENPP1, ENPP3, EPHB1, EPHB3, ERCC6L2, ERO1B, ESPL1, ESPNL, EVI2A, EVI2B, FAM124A, FAS, FCER2, FERRY3, FKBP15, FLT1, FOXO3, FOXO3B, FURIN, FUT7, GAS6, GAS7, GBF1, GCNT2, GCSAM, GFI1, GGT1, GJB2, GLDC, GLRX, GLS, GLT1D1, GLUL, GNA12, GNG2, GNG8, GPR15, GPR183, GRAMD1B, GRK6, H4C12, HAAO, HCST, HIPK2, HIVEP3, HLX, HOMER2, HS3ST1, HSBP1L1, HSH2D, ICAM1, IGSF3, IL13RA1, IL17RB, IL2RB, IL4R, IL5RA, IL6, ILRUN, ISG20, ITGAL, ITPRIPL2, JADE3, JAKMIP1, JAML, JCHAIN, JUN, KCNJ11, KCNMA1, KDM4C, KIAA1549L, KIF13B, KLF13, KLHL13, KMO, KYNU, LARP4B, LCP1, LCP2, LILRB1, LIMA1, LIMS2, LMO2, LOXL3, LPXN, LRCH3, LRRC32, LRRK1, LY75, LYRM4, MACROD2, MAK, MAL, MAOA, MAP2K1, MAP3K14, MAP3K20, MAPKAPK3, MCL1, MEF2A, MEF2C, MFAP5, MFHAS1, MGAT1, MISFA, MKNK1, MLKL, MMD, MOB3C, MPZL2, MRC2, MSC, MTMR10, MYCL, MYH9, MYLIP, MYO7B, NCALD, NECAP2, NEIL1, NET1, NFIL3, NICN1, NLRP11, NLRP4, NT5DC4, NTRK2, OAS1, OCEL1, P2RY11, PAK3, PALM2AKAP2, PAOX, PARM1, PASK, PBX3, PDCD1LG2, PDE4D, PDE7A, PIK3CD, PIK3R5, PLAG1, PLD6, PLXNC1, PM20D1, POC1B-GALNT4, POU2AF1, PPP1R14A, PPP1R16B, PRPF40B, PRR5L, PRR7, PTGIR, PTP4A3, QSOX1, RAB11FIP4, RAB19, RAB29, RAB33A, RAB35, RALB, RAP1A, RASA3, RBM47, RFX5, RGS1, RGS14, RGS20, RGS3, RGS9, RHOF, RIMKLB, RNF125, RNF144A, RNF19A, RNF19B, RPS6KA2, RRAGD, RTTN, RUNX1, S1PR2, SAMSN1, SCARB1, SCN4A, SDC4, SEC11C, SEC14L1, SEL1L, SEL1L3, SELENOT, SEMA4C, SETBP1, SFMBT2, SGSH, SH2B2, SH3GL1, SIGLEC10, SIGLEC5, SIPA1L1, SIRPA, SLA, SLAMF1, SLAMF6, SLC16A4, SLC1A1, SLC20A1, SLC26A9, SLC2A3, SLC30A4, SLC37A3, SLC39A8, SLC41A1, SLC46A3, SLC47A1, SLC4A5, SLC9A7, SLFN12L, SMARCA2, SMKR1, SNTB1, SNX11, SNX22, SNX29, SNX8, SOBP, SOCS1, SOCS3, SPINT2, SREBF1, ST3GAL1, ST3GAL5, ST8SIA4, STAMBPL1, STK35, STK38L, SUOX, SYNGR1, SYPL1, SYS1, SYT11, SYT17, SZRD1, TAGLN2, TARS2, TBC1D8, TCTA, TERF2, TESC, TFPI2, TIAM2, TICAM2, TLR4, TMED8, TMEM181, TMEM200A, TMEM217, TMEM273, TMOD1, TNFRSF11A, TNFRSF14, TNFSF11, TNIK, TOM1, TOX2, TPRG1, TRAM2, TRAPPC5, TREML2, TRIB1, TRIM16, TRPV3, TSPAN33, TSPYL5, TTC39C, TTPAL, UBE2J1, UBL3, USP46, VAMP5, VAT1L, VCL, VDR, WDFY4, WHAMM, WSB2, XBP1, YPEL3, ZBTB38, ZBTB8A, ZC3H12D, ZDHHC14, ZNF267, ZNF281, ZNF286A, ZNF443, ZNF532, ZNF799, ZNF835
Column: jci-132-156254-s124.xlsx-Fig3_CD40L_stimulation-Unnamed_1
Caption: Supplemental table 3

Genes (282): ABCA6, ACKR3, AFDN, AGTRAP, ALDH2, ALDH3A2, ALG2, ALPK1, ALPL, ANKRD12, ANKRD26, ANKRD37, ANXA2, ANXA5, APOBEC3G, APP, ATP8B1, B3GALNT1, BAIAP2, BAIAP3, BCAR3, BID, BSPRY, C1orf115, CA2, CABLES1, CASP1, CASP10, CAV1, CCDC88A, CCL4, CCND1, CD1A, CD38, CD5, CD6, CD70, CDH24, CDIP1, CENPS-CORT, CEP70, CHD3, CHEK2, CHL1, CHLSN, CIMAP1B, CKB, CLMB, CNKSR3, CNN3, COL1A1, COL9A2, COL9A3, COLGALT2, COQ2, COQ3, CPLANE1, CPM, CREB3L1, CRIP1, CRIP2, CRYM, CTTNBP2NL, CXCL9, CYB561, CYB5R2, CYBRD1, DACT1, DDAH2, DDR1, DHRS3, DNASE1L3, DOC2A, DOK2, DPF3, DRAM1, DTX4, DUSP2, DYRK3, EGR1, EGR3, EMILIN2, EML6, ENPP4, ENPP5, EPB41L4B, ESR2, FABP5, FAM114A1, FAM177B, FAM81A, FEZ1, FILIP1L, FKBP5, FUT4, FYN, FZD1, GADD45G, GEM, GFOD1, GPAT3, GPER1, GPM6A, GPR160, GPR34, GPR68, GPX1, GRIK4, HLTF, HMCES, HOMER1, HOMER3, HOPX, HPD, HSPB1, ID2, ID3, IFI44, IFIT3, IL12B, IL6R, IL9R, INKA1, IQCC, IQGAP2, IRAG2, ISYNA1, ITM2B, JAZF1, JOSD1, KALRN, KAT6B, KCNH8, KCNS3, KHDRBS2, KHDRBS3, KIF13A, KIF21A, KIF26B, KLHL14, KRT18, LAMC1, LDAF1, LDLRAP1, LGALS9, LHFPL2, LMCD1, MAMLD1, MAP3K6, MAPK13, MARCHF9, MBNL3, MCTP2, MEST, MGAT5, MNDA, MOXD1, MS4A4A, MTURN, MYO1B, MYO1E, NAB2, NBPF14, NFATC1, NHERF2, NOTCH2, NOTCH2NLA, NQO1, NR4A1, NRG4, NRP2, NTNG1, NUDT1, OXR1, P2RY6, PACSIN3, PADI2, PANK1, PCDHGC3, PDCD1, PDE4A, PDE8A, PDGFA, PEAK1, PECAM1, PHACTR1, PHLDA3, PITPNM2, PLAC8, PLAUR, PLBD1, PLD4, PLEK, PLEKHA1, PLK3, PMEPA1, PON2, PPM1J, PRKAR2B, PRR18, PSME4, PSMG4, PSTPIP1, PTAFR, PTPN12, PTPN22, PTPRS, QKI, RAB15, RAB20, RAMP1, RASGEF1B, RASSF4, RBMS1, RCBTB2, RGS12, RHEX, RHOC, RTKN, S1PR1, SACS, SBF2, SCML2, SCNN1G, SEC61B, SEC62, SERPINE2, SETD7, SGPP2, SH3BP2, SH3BP5, SIT1, SLA2, SLC16A6, SLC37A2, SLC39A10, SLCO4A1, SMC6, SMIM14, SMS, SNX9, SORL1, SPOCK2, SPTB, STAT4, STEAP3, SYTL3, TAMALIN, TASL, TCFL5, TENM4, TGIF1, TIGIT, TIMP1, TLCD1, TLCD3A, TM6SF1, TMCC3, TMEM130, TMEM164, TMEM266, TNFRSF18, TNFRSF4, TNFSF14, TNFSF9, TNNI2, TOP1MT, TP53I11, TRIM22, TRIM9, TRPS1, TUBB2A, TYMP, UBASH3B, UBE2E1, UBXN8, VPS37B, WHRN, WLS, WNT10A, ZBTB32, ZNF215
Column: jci-132-156254-s124.xlsx-Fig3_CD40L_stimulation-CD40L_stimulation_DOWN_vs_CD40L_IL-4_stimulation
Caption: Supplemental table 3

Genes (283): ABCA6, ACKR3, AFDN, AGTRAP, ALDH2, ALDH3A2, ALG2, ALPK1, ALPL, ANKRD12, ANKRD26, ANKRD37, ANXA2, ANXA5, APOBEC3G, APP, ATP8B1, ATXN7, B3GALNT1, BAIAP2, BAIAP3, BCAR3, BID, BSPRY, C1orf115, CA2, CABLES1, CASP1, CASP10, CAV1, CCDC88A, CCL4, CCND1, CD1A, CD38, CD5, CD6, CD70, CDH24, CDIP1, CENPS-CORT, CEP70, CHD3, CHEK2, CHL1, CHLSN, CIMAP1B, CKB, CLMB, CNKSR3, CNN3, COL1A1, COL9A2, COL9A3, COLGALT2, COQ2, COQ3, CPLANE1, CPM, CREB3L1, CRIP1, CRIP2, CRYM, CTTNBP2NL, CXCL9, CYB561, CYB5R2, CYBRD1, DACT1, DDAH2, DDR1, DHRS3, DNASE1L3, DOC2A, DOK2, DPF3, DRAM1, DTX4, DUSP2, DYRK3, EGR1, EGR3, EMILIN2, EML6, ENPP4, ENPP5, EPB41L4B, ESR2, FABP5, FAM114A1, FAM177B, FAM81A, FEZ1, FILIP1L, FKBP5, FUT4, FYN, FZD1, GADD45G, GEM, GFOD1, GPAT3, GPER1, GPM6A, GPR160, GPR34, GPR68, GPX1, GRIK4, HLTF, HMCES, HOMER1, HOMER3, HOPX, HPD, HSPB1, ID2, ID3, IFI44, IFIT3, IL12B, IL6R, IL9R, INKA1, IQCC, IQGAP2, IRAG2, ISYNA1, ITM2B, JAZF1, JOSD1, KALRN, KAT6B, KCNH8, KCNS3, KHDRBS2, KHDRBS3, KIF13A, KIF21A, KIF26B, KLHL14, KRT18, LAMC1, LDAF1, LDLRAP1, LGALS9, LHFPL2, LMCD1, MAMLD1, MAP3K6, MAPK13, MARCHF9, MBNL3, MCTP2, MEST, MGAT5, MNDA, MOXD1, MS4A4A, MTURN, MYO1B, MYO1E, NAB2, NBPF14, NFATC1, NHERF2, NOTCH2, NQO1, NR4A1, NRG4, NRP2, NTNG1, NUDT1, OXR1, P2RY6, PACSIN3, PADI2, PANK1, PCDHGC3, PDCD1, PDE4A, PDE8A, PDGFA, PEAK1, PECAM1, PHACTR1, PHLDA3, PITPNM2, PLAC8, PLAUR, PLBD1, PLD4, PLEK, PLEKHA1, PLK3, PMEPA1, PON2, PPM1J, PRKAR2B, PRR18, PSME4, PSMG4, PSTPIP1, PTAFR, PTPN12, PTPN22, PTPRS, QKI, RAB15, RAB20, RAMP1, RASGEF1B, RASSF4, RBMS1, RCBTB2, RGS12, RHEX, RHOC, RTKN, S1PR1, SACS, SBF2, SCML2, SCNN1G, SEC61B, SEC62, SERPINE2, SETD7, SGPP2, SH3BP2, SH3BP5, SIT1, SLA2, SLC16A6, SLC37A2, SLC39A10, SLCO4A1, SMC6, SMIM14, SMS, SNX9, SORL1, SPOCK2, SPTB, STAT4, STEAP3, SYTL3, TAMALIN, TASL, TBCE, TCFL5, TENM4, TGIF1, TIGIT, TIMP1, TLCD1, TLCD3A, TM6SF1, TMCC3, TMEM130, TMEM164, TMEM266, TNFRSF18, TNFRSF4, TNFSF14, TNFSF9, TNNI2, TOP1MT, TP53I11, TRIM22, TRIM9, TRPS1, TUBB2A, TYMP, UBASH3B, UBE2E1, UBXN8, VPS37B, WHRN, WLS, WNT10A, ZBTB32, ZNF215
Column: jci-132-156254-s124.xlsx-Fig3_CD40L_stimulation-Unnamed_3
Caption: Supplemental table 3

Paper: PMC9566906
